Paper: PMC4710658 (part 3 of 7)
Source: Rummagene, which extracts columns of genes from supplementary tables. Genes are given as human symbols even where the study used another organism, and not in the table's order.

Column: 204_2015_1658_MOESM2_ESM.xlsx-Suppl_Table_2_-_Sheet_2-Unnamed_144
Caption: Supplementary material 2 (XLSX 6239 kb)
Genes (5): MYOCD, BDP1, SUPT16H, NES, AKT3

Column: 204_2015_1658_MOESM2_ESM.xlsx-Suppl_Table_2_-_Sheet_2-Unnamed_147
Caption: Supplementary material 2 (XLSX 6239 kb)
Genes (5): OSBPL8, BDP1, SAR1B, CDK6, MED7

Column: 204_2015_1658_MOESM2_ESM.xlsx-Suppl_Table_2_-_Sheet_2-Unnamed_148
Caption: Supplementary material 2 (XLSX 6239 kb)
Genes (5): TET2, ASPM, NKTR, CAB39, CBL

Column: 204_2015_1658_MOESM2_ESM.xlsx-Suppl_Table_2_-_Sheet_2-Unnamed_149
Caption: Supplementary material 2 (XLSX 6239 kb)
Genes (5): SLAIN2, SLC38A1, ESCO2, CSNK2A1, MED7

Column: 204_2015_1658_MOESM2_ESM.xlsx-Suppl_Table_2_-_Sheet_2-Unnamed_150
Caption: Supplementary material 2 (XLSX 6239 kb)
Genes (5): DDR2, SFPQ, MYOCD, ERCC6L2, SUPT16H

Column: 204_2015_1658_MOESM2_ESM.xlsx-Suppl_Table_2_-_Sheet_2-Unnamed_151
Caption: Supplementary material 2 (XLSX 6239 kb)
Genes (5): GALNT5, OSBPL8, UHMK1, PCBP2, NES

Column: 204_2015_1658_MOESM2_ESM.xlsx-Suppl_Table_2_-_Sheet_2-Unnamed_152
Caption: Supplementary material 2 (XLSX 6239 kb)
Genes (5): CBL, SESN3, SETX, KLF12, ZNF770

Column: 204_2015_1658_MOESM2_ESM.xlsx-Suppl_Table_2_-_Sheet_2-Unnamed_153
Caption: Supplementary material 2 (XLSX 6239 kb)
Genes (5): ESCO1, ZXDC, CSNK2A1, SUPT16H, CASK

Column: 204_2015_1658_MOESM2_ESM.xlsx-Suppl_Table_2_-_Sheet_2-Unnamed_154
Caption: Supplementary material 2 (XLSX 6239 kb)
Genes (5): UHMK1, CLK4, MED7, AMOTL1, MYOCD

Column: 204_2015_1658_MOESM2_ESM.xlsx-Suppl_Table_2_-_Sheet_2-Unnamed_155
Caption: Supplementary material 2 (XLSX 6239 kb)
Genes (5): JMJD1C, ASPM, ESCO1, NES, CDK6

Column: 204_2015_1658_MOESM2_ESM.xlsx-Suppl_Table_2_-_Sheet_2-Unnamed_156
Caption: Supplementary material 2 (XLSX 6239 kb)
Genes (5): CDK6, ZNF326, SLAIN2, TRIM59, KLF12

Column: 204_2015_1658_MOESM2_ESM.xlsx-Suppl_Table_2_-_Sheet_2-Unnamed_157
Caption: Supplementary material 2 (XLSX 6239 kb)
Genes (5): NIPBL, SUPT16H, ESCO2, ZXDC, TET2

Column: 204_2015_1658_MOESM2_ESM.xlsx-Suppl_Table_2_-_Sheet_2-Unnamed_158
Caption: Supplementary material 2 (XLSX 6239 kb)
Genes (5): UHMK1, ESCO2, RAB3B, MED7, DDR2

Column: 204_2015_1658_MOESM2_ESM.xlsx-Suppl_Table_2_-_Sheet_2-Unnamed_159
Caption: Supplementary material 2 (XLSX 6239 kb)
Genes (5): DDR2, ASPM, PPM1K, SESN3, ZNF770

Column: 204_2015_1658_MOESM2_ESM.xlsx-Suppl_Table_2_-_Sheet_2-Unnamed_161
Caption: Supplementary material 2 (XLSX 6239 kb)
Genes (5): SUPT16H, AMOTL1, ZNF770, MBTD1, LARP4

Column: 204_2015_1658_MOESM2_ESM.xlsx-Suppl_Table_2_-_Sheet_2-Unnamed_162
Caption: Supplementary material 2 (XLSX 6239 kb)
Genes (5): CLK4, ZBED6, CASK, CDK6, UHMK1

Column: 204_2015_1658_MOESM2_ESM.xlsx-Suppl_Table_2_-_Sheet_2-Unnamed_163
Caption: Supplementary material 2 (XLSX 6239 kb)
Genes (5): PTAR1, CLK4, JMJD1C, SESN3, TET2

Column: 204_2015_1658_MOESM2_ESM.xlsx-Suppl_Table_2_-_Sheet_2-Unnamed_164
Caption: Supplementary material 2 (XLSX 6239 kb)
Genes (5): ZNF518A, ZNF326, JMJD1C, ESCO1, TRIM59

Column: 204_2015_1658_MOESM2_ESM.xlsx-Suppl_Table_2_-_Sheet_3-Unnamed_5
Caption: Supplementary material 2 (XLSX 6239 kb)
Genes (27): CD9, CAV1, MGLL, AQP1, LRRC32, PAPPA, ACTA2, KRT18, FABP4, KRT19, TAGLN, RAB3B, CCN2, EDN1, TGFB2, NEXN, GUCA1A, ANKRD1, IL7R, TLL1, NPR3, ITGBL1, TPM1, ANXA1, SERPINE1, DSP, HCN1

Column: 204_2015_1658_MOESM2_ESM.xlsx-Suppl_Table_2_-_Sheet_3-Unnamed_6
Caption: Supplementary material 2 (XLSX 6239 kb)
Genes (34): SERPINE1, DSP, ANXA1, CCN2, CNN1, LRRC32, SULT1E1, FABP4, HCN1, MMP19, CAV2, ACTA2, MCAM, KRT19, MICB, EDN1, AQP1, TAGLN, GBP1, TGFB2, MGLL, KRT18, CAV1, TPM1, MYL9, ANKRD1, NPR3, RGCC, PRICKLE1, CD9, NEXN, ITGBL1, PAWR, CORIN

Column: 204_2015_1658_MOESM2_ESM.xlsx-Suppl_Table_2_-_Sheet_3-Unnamed_7
Caption: Supplementary material 2 (XLSX 6239 kb)
Genes (37): ANXA1, CRYAB, AQP1, EDN1, TPM1, PAWR, NPR3, CAV2, MYL9, DSP, MGLL, CORIN, KLF2, CARD16, PAPPA, KRT18, TGFB2, CAV1, CCN2, FABP4, CD9, SULT1E1, ASPN, ITIH3, KRT19, IL7R, ANKRD1, SULF1, RGCC, CNN1, MFAP5, MMP19, SERPINE1, TIMP4, RAB3B, GBP1, HCN1

Column: 204_2015_1658_MOESM2_ESM.xlsx-Suppl_Table_2_-_Sheet_3-Unnamed_8
Caption: Supplementary material 2 (XLSX 6239 kb)
Genes (38): TNFSF15, TPM1, FBN1, AQP1, ASPN, LRRC32, MYL9, PAWR, EDN1, CCN2, ACTA2, CAV1, FABP4, MICB, MMP19, RGCC, KRT19, CORIN, CRYAB, KLF2, CNN1, SERPINE1, ACTG2, HCN1, IL7R, TGFB2, ITIH3, ANKRD1, NPR3, CAV2, KRT18, PAPPA, DSP, SULF1, GBP1, TAGLN, ANXA3, MGLL

Column: 204_2015_1658_MOESM2_ESM.xlsx-Suppl_Table_2_-_Sheet_3-Unnamed_9
Caption: Supplementary material 2 (XLSX 6239 kb)
Genes (34): NPR3, ANKRD1, SERPINE1, TIMP4, ANXA3, PAWR, MGLL, LRRC32, MICB, ASPN, CD9, IL7R, ITGBL1, GBP1, MMP19, KRT19, HCN1, CRYAB, CCN2, SULF1, EDN1, FBN1, CAV2, CORIN, RGCC, HAPLN1, CAV1, TGFB2, ACTA2, AQP1, KRT18, RAB3B, DSP, TPM1

Column: 204_2015_1658_MOESM2_ESM.xlsx-Suppl_Table_2_-_Sheet_3-Unnamed_10
Caption: Supplementary material 2 (XLSX 6239 kb)
Genes (35): RGCC, ACTA2, PAWR, KRT19, CCN2, CRYAB, SULF1, MYL9, CAV2, ANXA1, TNFSF15, TIMP4, OMD, ANKRD1, CORIN, CNN1, ANXA3, RAB3B, MGLL, MICB, EDN1, WFDC1, ASPN, PAPPA, FBN1, TPM1, CD9, NPR3, AQP1, LRRC32, TGFB2, SERPINE1, CAV1, IL7R, ITGBL1

Column: 204_2015_1658_MOESM2_ESM.xlsx-Suppl_Table_2_-_Sheet_3-Unnamed_11
Caption: Supplementary material 2 (XLSX 6239 kb)
Genes (34): ABI3BP, PAPPA, TGFB2, FABP4, PAWR, KLF2, MMP19, CRYAB, WFDC1, TPM1, GBP1, ANXA3, AQP1, ANXA1, RGCC, FBN1, DSP, TIMP4, MICB, TNFSF15, CCN2, SULF1, RAB3B, IL7R, CAV2, MCAM, SULT1E1, SERPINE1, CAV1, ACTG2, CD9, MYL9, ANKRD1, EDN1

Column: 204_2015_1658_MOESM2_ESM.xlsx-Suppl_Table_2_-_Sheet_3-Unnamed_12
Caption: Supplementary material 2 (XLSX 6239 kb)
Genes (27): KRT18, EDN1, ANXA3, CORIN, ANXA1, MICB, MMP19, PAWR, KRT19, CAV1, RGCC, MCAM, AQP1, ANKRD1, SERPINE1, CAV2, ACTA2, MICAL2, TIMP4, NPR3, DSP, CCN2, MYL9, CRYAB, TGFB2, KLF2, IL7R

Column: 204_2015_1658_MOESM2_ESM.xlsx-Suppl_Table_2_-_Sheet_3-Unnamed_13
Caption: Supplementary material 2 (XLSX 6239 kb)
Genes (28): IL7R, TGFB2, SERPINE1, MICAL2, CORIN, RGCC, TPM1, KLF2, TIMP4, MMP19, CRYAB, SULF1, CCN2, MICB, AQP1, KRT19, MCAM, CLDN1, MGLL, ANKRD1, TNFSF15, KRT18, EDN1, CAV2, CAV1, MYL9, ACTA2, CD9

Column: 204_2015_1658_MOESM2_ESM.xlsx-Suppl_Table_2_-_Sheet_3-Unnamed_14
Caption: Supplementary material 2 (XLSX 6239 kb)
Genes (22): CCN2, KRT19, TNFSF15, CNN1, TPM1, ANXA1, MICB, SULF1, GBP1, CD9, AQP1, WFDC1, ASPN, ANXA3, CAV1, TGFB2, EDN1, KALRN, IL7R, RGCC, MCAM, CAV2

Column: 204_2015_1658_MOESM2_ESM.xlsx-Suppl_Table_2_-_Sheet_3-Unnamed_15
Caption: Supplementary material 2 (XLSX 6239 kb)
Genes (18): ANKRD1, MICB, SULF1, SERPINE1, CCN2, RGCC, CRYAB, CORIN, TGFB2, TPM1, PRICKLE1, MYL9, ANXA1, EDN1, ACTG2, FABP4, AQP1, CAV2

Column: 204_2015_1658_MOESM2_ESM.xlsx-Suppl_Table_2_-_Sheet_3-Unnamed_16
Caption: Supplementary material 2 (XLSX 6239 kb)
Genes (22): MCAM, TGFB2, WFDC1, CAV1, CLDN1, CRYAB, MGLL, SULF1, AQP1, EDN1, CCN2, TIMP4, TPM1, KRT18, MYL9, SERPINE1, RGCC, FBN1, TNFSF15, ANXA3, ECSCR, MMP19

Column: 204_2015_1658_MOESM2_ESM.xlsx-Suppl_Table_2_-_Sheet_3-Unnamed_17
Caption: Supplementary material 2 (XLSX 6239 kb)
Genes (16): CAV1, KRT19, MICB, CAV2, RGCC, CCN2, IL7R, EDN1, ECSCR, TGFB2, ABI3BP, SULT1E1, CRYAB, AQP1, SULF1, KRT18

Column: 204_2015_1658_MOESM2_ESM.xlsx-Suppl_Table_2_-_Sheet_3-Unnamed_18
Caption: Supplementary material 2 (XLSX 6239 kb)
Genes (18): CAV2, SULT1E1, GBP1, KRT19, AQP1, CCN2, MGLL, ANKRD1, EDN1, NPR3, FABP4, CORIN, SULF1, ANXA3, ASPN, WFDC1, RGCC, CRYAB

Column: 204_2015_1658_MOESM2_ESM.xlsx-Suppl_Table_2_-_Sheet_3-Unnamed_19
Caption: Supplementary material 2 (XLSX 6239 kb)
Genes (18): TPM1, LRRC32, GBP1, SERPINE1, EDN1, WFDC1, CLDN1, TGFB2, MMP19, CORIN, TNFSF15, KALRN, PAWR, KLF2, CRYAB, RGCC, SULF1, CCN2

Column: 204_2015_1658_MOESM2_ESM.xlsx-Suppl_Table_2_-_Sheet_3-Unnamed_20
Caption: Supplementary material 2 (XLSX 6239 kb)
Genes (19): WFDC1, MGLL, ANXA3, ASPN, ADGRG6, CLDN1, CNN1, ACTG2, TIMP4, EDN1, TPM1, FBN1, RGCC, MMP19, IL7R, ECSCR, CAV1, CRYAB, MCAM

Column: 204_2015_1658_MOESM2_ESM.xlsx-Suppl_Table_2_-_Sheet_3-Unnamed_21
Caption: Supplementary material 2 (XLSX 6239 kb)
Genes (15): MICB, IL7R, PRICKLE1, TIMP4, TGFB2, CORIN, FABP4, EDN1, ANKRD1, SULF1, MCAM, CAV2, ASPN, SERPINE1, WFDC1

Column: 204_2015_1658_MOESM2_ESM.xlsx-Suppl_Table_2_-_Sheet_3-Unnamed_22
Caption: Supplementary material 2 (XLSX 6239 kb)
Genes (15): PAWR, FBN1, AQP1, TNFSF15, SULF1, ASPN, NPR3, KLF2, RAB3B, KALRN, CAV1, MCAM, TLL1, RGCC, LRRC32

Column: 204_2015_1658_MOESM2_ESM.xlsx-Suppl_Table_2_-_Sheet_3-Unnamed_23
Caption: Supplementary material 2 (XLSX 6239 kb)
Genes (13): ANKRD1, AQP1, KLF2, CNN1, SULF1, CAV2, MMP19, EDN1, SULT1E1, TPM1, CCN2, ASPN, FBN1

Column: 204_2015_1658_MOESM2_ESM.xlsx-Suppl_Table_2_-_Sheet_3-Unnamed_24
Caption: Supplementary material 2 (XLSX 6239 kb)
Genes (12): NPR3, IL7R, RGCC, LRRC32, ASPN, CRYAB, CCN2, CORIN, KALRN, TIMP4, FBN1, FABP4

Column: 204_2015_1658_MOESM2_ESM.xlsx-Suppl_Table_2_-_Sheet_3-Unnamed_25
Caption: Supplementary material 2 (XLSX 6239 kb)
Genes (13): TLL1, PAWR, ANKRD1, CNN1, TGFB2, ECSCR, TPM1, CRYAB, KLF2, TNFSF15, CORIN, EDN1, ADGRD1

Column: 204_2015_1658_MOESM2_ESM.xlsx-Suppl_Table_2_-_Sheet_3-Unnamed_26
Caption: Supplementary material 2 (XLSX 6239 kb)
Genes (10): ASPN, WFDC1, KALRN, SULF1, AQP1, PRICKLE1, MMP19, ANXA3, TIMP4, FABP4

Column: 204_2015_1658_MOESM2_ESM.xlsx-Suppl_Table_2_-_Sheet_3-Unnamed_27
Caption: Supplementary material 2 (XLSX 6239 kb)
Genes (9): KLF2, FBN1, CCN2, PAWR, HAPLN1, MICB, RGCC, TGFB2, TPM1

Column: 204_2015_1658_MOESM2_ESM.xlsx-Suppl_Table_2_-_Sheet_3-Unnamed_28
Caption: Supplementary material 2 (XLSX 6239 kb)
Genes (9): ECSCR, FBN1, CRYAB, MCAM, EDN1, IL7R, MMP19, TIMP4, AQP1

Column: 204_2015_1658_MOESM2_ESM.xlsx-Suppl_Table_2_-_Sheet_3-Unnamed_29
Caption: Supplementary material 2 (XLSX 6239 kb)
Genes (8): SULF1, TLL1, PRICKLE1, OMD, CCN2, ANXA3, ASPN, HAPLN1

Column: 204_2015_1658_MOESM2_ESM.xlsx-Suppl_Table_2_-_Sheet_3-Unnamed_30
Caption: Supplementary material 2 (XLSX 6239 kb)
Genes (7): TGFB2, CRYAB, IL7R, AQP1, RAB3B, KLF2, PLPPR4

Column: 204_2015_1658_MOESM2_ESM.xlsx-Suppl_Table_2_-_Sheet_3-Unnamed_31
Caption: Supplementary material 2 (XLSX 6239 kb)
Genes (7): WFDC1, CCN2, ANKRD1, RGCC, ANXA3, MCAM, OMD

Column: 204_2015_1658_MOESM2_ESM.xlsx-Suppl_Table_2_-_Sheet_3-Unnamed_32
Caption: Supplementary material 2 (XLSX 6239 kb)
Genes (7): SULT1E1, RAB3B, CRYAB, SULF1, TGFB2, EDN1, KALRN

Column: 204_2015_1658_MOESM2_ESM.xlsx-Suppl_Table_2_-_Sheet_3-Unnamed_33
Caption: Supplementary material 2 (XLSX 6239 kb)
Genes (7): NPR3, MGLL, PLPPR4, TPM1, INMT, ANXA3, ANKRD1

Column: 204_2015_1658_MOESM2_ESM.xlsx-Suppl_Table_2_-_Sheet_3-Unnamed_34
Caption: Supplementary material 2 (XLSX 6239 kb)
Genes (6): KALRN, ASPN, MICB, ERG, MCAM, TGFB2

Column: 204_2015_1658_MOESM2_ESM.xlsx-Suppl_Table_2_-_Sheet_3-Unnamed_35
Caption: Supplementary material 2 (XLSX 6239 kb)
Genes (7): SULF1, TPM1, RGCC, TLL1, ECSCR, MGLL, KLF2

Column: 204_2015_1658_MOESM2_ESM.xlsx-Suppl_Table_2_-_Sheet_3-Unnamed_36
Caption: Supplementary material 2 (XLSX 6239 kb)
Genes (7): ECSCR, ADGRG6, EDN1, TIMP4, AQP1, FBN1, MCAM

Column: 204_2015_1658_MOESM2_ESM.xlsx-Suppl_Table_2_-_Sheet_3-Unnamed_37
Caption: Supplementary material 2 (XLSX 6239 kb)
Genes (6): PRICKLE1, MICB, SULF1, NPR3, ERG, CCN2

Column: 204_2015_1658_MOESM2_ESM.xlsx-Suppl_Table_2_-_Sheet_3-Unnamed_38
Caption: Supplementary material 2 (XLSX 6239 kb)
Genes (6): ASPN, FBN1, RGCC, PLPPR4, CRYAB, TLL1

Column: 204_2015_1658_MOESM2_ESM.xlsx-Suppl_Table_2_-_Sheet_3-Unnamed_39
Caption: Supplementary material 2 (XLSX 6239 kb)
Genes (5): AQP1, KLF2, ANXA3, ERG, EDN1

Column: 204_2015_1658_MOESM2_ESM.xlsx-Suppl_Table_2_-_Sheet_3-Unnamed_41
Caption: Supplementary material 2 (XLSX 6239 kb)
Genes (5): CRYAB, ASPN, TGFB2, ECSCR, EDN1

Column: 204_2015_1658_MOESM2_ESM.xlsx-Suppl_Table_2_-_Sheet_3-Unnamed_42
Caption: Supplementary material 2 (XLSX 6239 kb)
Genes (5): MGLL, NPR3, KLF2, PRICKLE1, ANXA3

Column: 204_2015_1658_MOESM2_ESM.xlsx-Suppl_Table_2_-_Sheet_3-Unnamed_43
Caption: Supplementary material 2 (XLSX 6239 kb)
Genes (5): ASPN, WFDC1, MCAM, MFAP5, FBN1

Column: 204_2015_1658_MOESM2_ESM.xlsx-Suppl_Table_2_-_Sheet_4-Unnamed_5
Caption: Supplementary material 2 (XLSX 6239 kb)
Genes (57): PSPH, VEGFC, LPL, CYP1B1, SLC1A4, PXK, SLC3A2, MT1H, AGT, ANG, WARS1, ABCG1, CD55, NETO1, GREM1, PTGS2, DDIT3, PTPRM, PLAUR, CADM1, STMN2, AK5, TAC1, CA12, ITPR3, SLC6A15, GPNMB, DDIT4, CARD16, VEGFA, AP1S3, TGFBR3, STC1, CD9, BNIP3, PTHLH, SLC16A7, LIF, PSAT1, VDR, TRIB3, FMN2, STEAP3, TAP1, CTH, NQO1, CD24, FGF18, ASNS, STC2, GCH1, THBS1, SLC1A5, SLC17A5, TAP2, CXCL8, ICAM1

Column: 204_2015_1658_MOESM2_ESM.xlsx-Suppl_Table_2_-_Sheet_4-Unnamed_6
Caption: Supplementary material 2 (XLSX 6239 kb)
Genes (68): CD44, ICAM1, CDH13, MT1X, CD59, CD24, NETO1, ANG, GREM1, PSPH, CARD16, EREG, SLC7A5, PLAUR, CLDN1, ABCG1, HS6ST2, SSH1, ALDH1L2, PTPRM, TRIB3, LIF, CD55, PTGS1, TGFBR3, ASNS, VDR, GCH1, ITPR3, CXCL8, DDIT3, CD9, CHI3L1, TAC1, CRHBP, ADRB2, CYP1A1, IGFBP3, PSAT1, CYP1B1, SLC3A2, SLC1A4, PTGS2, STMN2, KLF4, STEAP3, CTH, THBS1, HTR2B, SLC16A3, L1CAM, NQO1, FOSL1, GPNMB, VEGFC, AGT, VLDLR, TAP2, STC2, AP1S3, VEGFA, PTPRO, SLC6A15, FMN2, SQSTM1, CBS, PECAM1, BNIP3

Column: 204_2015_1658_MOESM2_ESM.xlsx-Suppl_Table_2_-_Sheet_4-Unnamed_7
Caption: Supplementary material 2 (XLSX 6239 kb)
Genes (73): EREG, NETO1, SPOCK1, RPS6KA2, PECAM1, PTGS2, CTH, GPNMB, CEBPG, CYP1B1, SLC3A2, CEBPB, TRIB3, CLDN11, SQSTM1, VDR, GCH1, NQO1, FMN2, BNIP3, PSAT1, VEGFC, WARS1, CD24, SLC2A11, CRHBP, SP100, CPT1A, STC1, MT1H, ANXA3, TAP2, KLF4, CSTA, MT2A, CD55, TGFBR3, CXCL8, ADRB2, DOCK2, AGT, GRIA1, ITPR3, THBS1, TAC1, PTPRM, ASNS, VEGFA, PSPH, SLC7A5, SLC6A15, TAP1, GAL, ANG, CBS, ICAM1, EIF5A2, DDIT4, CDH13, AP1S3, MT1E, GREM1, LPL, TNFSF15, CD9, LIF, CHAC1, STC2, HTR2B, BDKRB2, CD44, PTPRO, SQOR

Column: 204_2015_1658_MOESM2_ESM.xlsx-Suppl_Table_2_-_Sheet_4-Unnamed_8
Caption: Supplementary material 2 (XLSX 6239 kb)
Genes (79): PECAM1, BNIP3, ANGPTL4, MT1H, IGFBP3, ASNS, FERMT1, TAC1, CBS, CADM1, MT1F, CD55, THBS1, CRHBP, PTGS1, TRIB3, GCH1, ICAM1, GPNMB, WFDC1, VEGFC, CD44, KLF4, BDKRB2, AGT, MT1E, GREM1, TGFBR3, FOSL1, AP1S3, LPL, SLC7A5, NQO1, CD24, PCDH8, CEBPB, PTGS2, STC1, EREG, CD59, SLC6A15, PTPRO, GAL, LIF, SLC1A5, SQSTM1, ANXA3, TAP1, WARS1, SLC7A11, CYP1B1, CXCL8, SLC3A2, HTR2B, PSAT1, NUPR1, VDR, TAP2, CYP1A1, TPD52, CHAC1, ANG, IL20RB, ASS1, FMN2, CHI3L1, CD9, ITPR3, GRIA1, CEBPG, ADRB2, CTH, PTPRM, SP100, STC2, AQP3, SLC16A3, VEGFA, CDH13

Column: 204_2015_1658_MOESM2_ESM.xlsx-Suppl_Table_2_-_Sheet_4-Unnamed_9
Caption: Supplementary material 2 (XLSX 6239 kb)
Genes (82): VEGFA, SSH1, SQSTM1, ANXA3, DDIT4, MT1X, NUPR1, VDR, ANG, KLF4, RORA, THBS2, TPD52, NQO1, RRAGD, SLC1A4, BDKRB2, STC1, GAP43, PECAM1, CTH, CYP1B1, SLC7A11, WARS1, CD59, IL11, ASNS, CRHBP, GREM1, FOSL1, FMN2, CHI3L1, CYP1A1, CDH13, FADS3, L1CAM, IFITM1, FGF18, IL20RB, CD55, HTR2B, VLDLR, STC2, EREG, SLC16A7, SLFN5, CEBPB, THBS1, AQP3, SLC16A3, CPT1A, SPOCK1, TRIB3, AGT, TFAP2C, SLC7A5, IGFBP3, SLC3A2, ASS1, CBS, AP1S3, ADRB2, MT1F, LIF, LPL, CD44, PTPRO, SLC2A11, STEAP3, SRPX, BNIP3, TAP1, CADM1, PTPRM, CD9, CXCL8, GCH1, ITPR3, VEGFC, ICAM1, GAL, STMN2

Column: 204_2015_1658_MOESM2_ESM.xlsx-Suppl_Table_2_-_Sheet_4-Unnamed_10
Caption: Supplementary material 2 (XLSX 6239 kb)
Genes (82): ICAM1, WFDC1, CRHBP, SLC7A5, PTGS2, DDIT3, TRIB3, ASNS, AP1S3, ITPR3, SLC1A5, CHI3L1, SQSTM1, AGT, CTH, MT2A, SP100, TAC1, CYP1B1, ADAM12, IL20RB, CBS, IGFBP3, NQO1, HTR2B, CYP1A1, PTPRM, CD9, PSAT1, RRAGD, VDR, TAP2, PTPRO, CXCL8, CD24, SLFN5, CA12, CD59, LPL, S100P, GREM1, NUPR1, GCH1, DDIT4, EREG, L1CAM, IRAK2, VEGFC, ADRB2, SLC38A1, SLC3A2, KLF4, CEBPB, TGFBR3, BDKRB2, WARS1, IFITM1, SPOCK1, CD55, GDF5, PTGS1, ANG, FADS3, LIF, PSPH, PTHLH, CPT1A, VEGFA, FOSL1, SLC1A4, GAS7, CD44, STC2, CDH13, CEACAM1, TFAP2C, ANXA3, SLC16A3, STC1, TPD52, THBS1, BNIP3

Column: 204_2015_1658_MOESM2_ESM.xlsx-Suppl_Table_2_-_Sheet_4-Unnamed_11
Caption: Supplementary material 2 (XLSX 6239 kb)
Genes (86): CSTA, SLC2A11, SYNGR2, VDR, GDF5, CD55, MT1E, CEBPG, VEGFA, BDKRB2, CPT1A, CRHBP, TAP1, SLC7A5, CH25H, CTH, HTR2B, GAL, CHAC1, SP100, VEGFC, STC2, CBS, CD24, ITPR3, IGFBP3, GAS7, PTGS1, PSAT1, CYP1B1, RPS6KA2, F13A1, IL11, ADRB2, EREG, STC1, PTPRO, CDH13, TPD52, TRIB3, TAC1, TAP2, NQO1, SLC6A15, FMN2, SLC16A3, AGT, CYP1A1, LIF, SLC1A4, GREM1, WARS1, FGF18, ICAM1, SLC7A11, CD59, KLF4, BNIP3, ANPEP, GCH1, LMO2, LY96, IFITM1, CHI3L1, ASNS, FOSL1, ANGPTL4, MT1X, ANG, DCLK1, AQP3, TIPARP, CD9, SORL1, CD44, TNFSF15, CXCL8, MMP1, DDIT4, STMN2, ABCG1, EIF5A2, THBS1, PLA2G4A, CEBPB, DSG2

Column: 204_2015_1658_MOESM2_ESM.xlsx-Suppl_Table_2_-_Sheet_4-Unnamed_12
Caption: Supplementary material 2 (XLSX 6239 kb)
Genes (90): STEAP4, THBS2, PTGS1, SLC16A7, HMGA1, TIPARP, ICAM1, DDIT4, NQO1, MT1H, CADM1, TGFBR3, SLC7A5, HTR2B, ASS1, LMO2, PTPRM, CXCL6, SAMHD1, ANPEP, SP100, STC2, PECAM1, GREM1, GAS7, SLC6A15, GAP43, CD9, SLC2A11, PCDH8, CYGB, CHAC1, PSPH, SQSTM1, CPT1A, BDKRB2, CLSTN2, FOSL1, L1CAM, TENM4, VEGFA, TAC1, IL11, CRHBP, WARS1, PTPRO, CDH13, SLC16A3, F13A1, AGT, ANXA3, CEBPG, GCH1, EREG, CEBPB, LIF, KLF4, LPL, AQP3, MT1F, GPT2, TAP1, VEGFC, SPOCK1, HTATIP2, ARL4C, THBS1, ITPR3, ASNS, STC1, VDR, IRAK2, DDIT3, TPD52, CBS, FGF18, CD44, CH25H, SLC3A2, CD55, CYP1B1, CXCL8, GDF5, CYP1A1, CD24, MMP1, ANG, SLC7A1, LY96, PTHLH

Column: 204_2015_1658_MOESM2_ESM.xlsx-Suppl_Table_2_-_Sheet_4-Unnamed_13
Caption: Supplementary material 2 (XLSX 6239 kb)
Genes (75): CHI3L1, SLC6A15, SCG5, TPD52, THBS2, CEBPG, ANPEP, SLC7A5, CD24, ADRB2, ICAM1, GAL, LIF, TAP1, GAP43, SQSTM1, SLC2A11, TGFBR3, IFITM1, AGT, FOSL1, CEBPB, CD9, BNIP3, ASNS, LMO2, RPS6KA2, COL15A1, SLC7A11, GEM, IL11, DDIT3, CXCL2, NUPR1, EIF5A2, SLC16A7, LY96, TAP2, CRHBP, CBS, PLAUR, CXCL8, NQO1, GAS7, PSPH, CPT1A, VEGFC, SAMHD1, TAC1, THBS1, SLC3A2, FGF18, ENO2, KLF4, ANG, AP1S3, ITPR3, DDIT4, L1CAM, CYP1A1, CYP1B1, ANXA3, STC1, HTR2B, VEGFA, STC2, EREG, PTGS1, VDR, ABCG1, GREM1, CD44, MEDAG, SLC1A1, PLA2G4A

Column: 204_2015_1658_MOESM2_ESM.xlsx-Suppl_Table_2_-_Sheet_4-Unnamed_14
Caption: Supplementary material 2 (XLSX 6239 kb)
Genes (78): CYP1A1, EREG, ANXA3, BNIP3, CRHBP, STC2, PECAM1, DDIT3, CXCL6, L1CAM, VDR, RPS6KA2, TGFBR3, TRIB3, CDH13, TPD52, CD44, ANG, SLC7A5, ABCG1, SLC3A2, CXCL8, COL15A1, AGT, THBS1, GCH1, CEBPB, NQO1, TAC1, GRIA1, SLC38A1, MT2A, IL11, CTH, SYNGR2, DDIT4, CLIC5, HTR2B, TFAP2C, IGFBP3, UTS2B, CXCL2, WFDC1, ADAM12, FGF18, ANPEP, CD55, LMO2, CBS, SLC1A5, GREM1, ADRB2, VEGFA, VEGFC, FOSL1, PLAUR, DCLK1, RIMS3, PSPH, ARL4C, SPOCK1, ITPR3, MT1X, SP100, GAS7, THBS2, CHI3L1, CD9, PTHLH, ICAM1, MT1H, CD24, SLC7A11, GDF5, SLC16A3, LIF, STC1, PTPRO

Column: 204_2015_1658_MOESM2_ESM.xlsx-Suppl_Table_2_-_Sheet_4-Unnamed_15
Caption: Supplementary material 2 (XLSX 6239 kb)
Genes (79): CYP1A1, TAP2, ARL4C, RIMS3, FOSL1, TAP1, FADS3, HTR2B, STC2, TNFSF15, STMN2, SLFN5, COLEC12, PTHLH, KLF4, LPL, SLC7A11, PAPPA2, BNIP3, SAMHD1, DDIT4, ANXA3, ATF5, CD55, SLC1A4, MT2A, SQOR, ADRB2, CDH13, TAC1, SYNGR2, CD24, GAS7, CD9, CD44, TFAP2C, THBS2, STC1, SP100, BDKRB2, SLC7A14, SLC1A5, VLDLR, GREM1, AQP3, PTPRO, ANG, WFDC1, SLC17A5, FGF18, IGFBP3, AGT, CTH, TGFBR3, CEBPB, IRAK2, CADM1, EREG, NPTX1, ADAM12, ABCG1, CXCL8, CYP1B1, COL15A1, SLC7A5, ASNS, CHI3L1, VEGFC, THBS1, CBS, SLC16A3, IFITM1, VEGFA, VDR, NQO1, LIF, SPOCK1, IL11, CYTL1

Column: 204_2015_1658_MOESM2_ESM.xlsx-Suppl_Table_2_-_Sheet_4-Unnamed_16
Caption: Supplementary material 2 (XLSX 6239 kb)
Genes (78): CHI3L1, HTR2B, NQO1, CYP1B1, SP100, THBS1, HMGA1, ANG, TAC1, ITPR3, GREM1, PSAT1, PSPH, DDIT4, VEGFC, LIF, F13A1, GCH1, NUPR1, ANGPTL4, LPL, RRAGD, CH25H, MT1E, CEBPB, SYNGR2, SLC16A3, CPT1A, PECAM1, GRIA1, STC2, GAS7, ICAM1, SPOCK1, CD55, SLC7A11, TGFBR3, VEGFA, AQP3, MT1X, CRHBP, CD44, SLC1A4, COL15A1, IGFBP3, DCLK1, BDKRB2, MT2A, CYP1A1, SCG5, ADRB2, AGT, IRAK2, CD24, IFIT2, SQSTM1, LY96, FOSL1, ARL4C, CBS, CDH13, KLF4, THBS2, CXCL8, ABCG1, SLC7A3, STC1, VLDLR, VDR, ASNS, EREG, FGF18, TNFSF15, PLA2G4A, MMP1, CTH, IL11, CEACAM1

Column: 204_2015_1658_MOESM2_ESM.xlsx-Suppl_Table_2_-_Sheet_4-Unnamed_17
Caption: Supplementary material 2 (XLSX 6239 kb)
Genes (83): MT2A, LIF, CEBPG, KLF4, ANXA3, S100P, PTPRO, TENM4, TAP2, CDH13, STEAP4, ANGPTL4, ADRB2, SPOCD1, VDR, ASS1, BNIP3, SLC16A3, DDIT4, LMO2, IGFBP3, LY96, LPL, EREG, GAP43, WFDC1, SLC7A5, CD24, ADAM12, AGT, TGFBR3, CYP1A1, GPT2, FOSL1, TFAP2C, ICAM1, ASNS, PLAUR, GAS7, PECAM1, STC2, SLC2A11, CXCL8, CPT1A, DSG2, IRAK2, ITPR3, HTR2B, ATF5, CSTA, SSH1, VLDLR, IL11, ANPEP, THBS1, SPOCK1, NUPR1, FGF18, PTGS1, GCH1, IFIT3, SLC7A1, COL15A1, IL20RB, STC1, CH25H, MT1F, CLIC5, CD44, TAC1, SLC6A15, TFPI2, VEGFA, AQP3, PLA2G4A, ABCG1, SRPX, SORL1, SLC7A11, CYP1B1, SQSTM1, RCAN2, CYTL1

Column: 204_2015_1658_MOESM2_ESM.xlsx-Suppl_Table_2_-_Sheet_4-Unnamed_18
Caption: Supplementary material 2 (XLSX 6239 kb)
Genes (76): ANXA3, EREG, CA12, TPD52, STC1, VEGFA, GAP43, ALDH1L2, SQSTM1, CLDN1, SRPX, DDIT3, SLC1A1, MMP1, ADAM12, TAP2, NQO1, CPT1A, GEM, PSPH, FOSL1, ARL4C, PCK2, TGFBR3, LMO2, L1CAM, LY96, ANG, ASS1, TAC1, GAL, SLC3A2, TIPARP, VDR, PLA2G4A, AQP3, STC2, RIMS3, VEGFC, GREM1, ITPR3, IRAK2, SP100, SLC7A1, PTPRO, WARS1, CHI3L1, CYP1A1, CXCL8, CRHBP, ATF5, PTGS1, TAP1, XPOT, ADRB2, IFITM1, CD55, NPTX1, IL20RB, SLC7A5, KLF4, GCH1, CD44, CD24, CBS, ICAM1, RPS6KA2, DOCK2, PECAM1, AGT, CEBPG, HTR2B, FGF18, TFPI2, MT1E, LIF

Column: 204_2015_1658_MOESM2_ESM.xlsx-Suppl_Table_2_-_Sheet_4-Unnamed_19
Caption: Supplementary material 2 (XLSX 6239 kb)
Genes (75): TNFSF15, WFDC1, ASNS, TAP2, PTGS1, ANXA3, MT1H, TAP1, AGT, SLC1A1, SLC7A1, SPOCK1, LIF, SLC3A2, CHI3L1, SCG5, SLC7A5, PSPH, PLA2G4A, GREM1, SECTM1, TFAP2C, THBS2, GCH1, VEGFC, CRHBP, VLDLR, CD9, CDH13, PCK2, ABCG1, BNIP3, MT1F, RPS6KA2, DDIT4, CLSTN2, HTATIP2, CADM1, KLF4, BDKRB2, ICAM1, NUPR1, CD59, CEBPG, COLEC12, SQSTM1, CBS, L1CAM, ANGPTL4, CXCL8, SRPX, PTPRO, CEBPB, EREG, SLC16A3, IRAK2, TAC1, CD44, IL11, GDF5, SLC38A1, VDR, CXCL2, ANG, LMO2, SP100, FOSL1, CLIC5, SLC16A7, CD24, MMP1, CYP1A1, GAP43, IFITM1, TPD52

Column: 204_2015_1658_MOESM2_ESM.xlsx-Suppl_Table_2_-_Sheet_4-Unnamed_20
Caption: Supplementary material 2 (XLSX 6239 kb)
Genes (74): BNIP3, SLC38A1, ANXA3, TPD52, CD24, BDKRB2, EREG, HTATIP2, TNFSF15, L1CAM, DDIT3, AGT, MT2A, DOCK2, VLDLR, DDIT4, STC2, VEGFC, FGF18, CD9, IFIT2, AQP3, CTH, CHI3L1, IFITM1, PSAT1, LMO2, PLA2G4A, MMP1, STC1, HMGA1, CXCL6, SLC16A3, AKAP12, ICAM1, VDR, ANG, SLC7A11, GREM1, SAMHD1, GAS7, LPL, TGFBR3, CD59, SYNGR2, CRHBP, CEBPB, CXCL8, COL15A1, SQSTM1, ADRB2, GDF5, CD44, SLC17A5, CDH13, ATF5, IRAK2, COLEC12, SRPX, CD55, RPS6KA2, KLF4, CBS, ANPEP, CA12, S100P, CADM1, EIF5A2, CYP1A1, PSPH, MEDAG, SLC1A1, LIF, VEGFA

Column: 204_2015_1658_MOESM2_ESM.xlsx-Suppl_Table_2_-_Sheet_4-Unnamed_21
Caption: Supplementary material 2 (XLSX 6239 kb)
Genes (77): CYP1A1, GDF5, FGF18, CEACAM1, SLC7A3, NPTX1, CH25H, GPT2, TENM4, LY96, CBS, EREG, ASNS, SLC1A5, KLF4, ABCG1, TAC1, VEGFA, THBS1, SLC17A5, CXCL2, PSAT1, PSPH, SLC38A1, HMGA1, DSG2, GAS7, VDR, CD44, ANPEP, ADAM12, IGFBP3, BNIP3, CDH13, MT2A, DNER, IFIT3, GAL, SPOCK1, SAMHD1, LIF, TGFBR3, RORA, SYNGR2, AGT, CD24, ARL4C, SLC16A3, IRAK2, VEGFC, ADRB2, PECAM1, CLDN11, STC1, DDIT4, PLAUR, SP100, STMN2, GREM1, L1CAM, CSTA, GEM, MT1X, LPL, PLA2G4A, FOSL1, CHI3L1, CRHBP, CPT1A, PTPRO, HTR2B, TPD52, CTH, CD55, RIMS3, MMP1, DDIT3

Column: 204_2015_1658_MOESM2_ESM.xlsx-Suppl_Table_2_-_Sheet_4-Unnamed_22
Caption: Supplementary material 2 (XLSX 6239 kb)
Genes (76): STC2, TAP2, CBS, SLC16A3, RRAGD, F13A1, DDIT4, SLC38A1, VLDLR, GPT2, BNIP3, CRHBP, VEGFA, ASS1, SLC1A4, TAP1, CD44, HTR2B, GDF5, PCDH8, PECAM1, NTN4, AQP3, SLC17A5, ITPR3, ANG, SPOCK1, MT2A, PLAUR, DSG2, CA12, VEGFC, EREG, LPL, CPT1A, CHI3L1, THBS1, LY96, EIF5A2, HMGA1, ANPEP, SLC7A3, TAC1, ANXA3, FGF18, SLC6A15, IRAK2, STMN2, GAP43, CDH13, ADRB2, RORA, CADM1, RPS6KA2, NPAS2, ARL4C, CD24, TFAP2C, TENM4, ASNS, ADAM12, CD59, KLF4, UTS2B, GREM1, CTH, CXCL8, CEBPB, CYP1B1, CYP1A1, TGFBR3, MMP1, IL11, L1CAM, FOSL1, BDKRB2

Column: 204_2015_1658_MOESM2_ESM.xlsx-Suppl_Table_2_-_Sheet_4-Unnamed_23
Caption: Supplementary material 2 (XLSX 6239 kb)
Genes (64): SLC7A3, IL11, VEGFC, STC2, NUPR1, RPS6KA2, ANXA3, IGFBP3, TAC1, CHI3L1, LGALS3, ABCG1, ADAM12, CXCL8, CPT1A, STMN2, LAMP3, DCLK1, SLC17A5, ITPR3, IL20RB, CDH13, ARL4C, PTPRO, BDKRB2, TAP1, SLC7A5, ATF5, ASNS, CTH, EIF5A2, KLF4, PTHLH, CD44, HTR2B, THBS2, VEGFA, LIF, DOCK2, CD24, SSH1, ICAM1, COL15A1, CBS, TAP2, SLC7A1, ANG, PSPH, CLDN11, DSG2, VLDLR, CEBPB, GCH1, PLA2G4A, TENM4, TGFBR3, CYP1B1, SP100, CA12, STEAP4, SLC7A11, FGF18, PENK, LY96

Column: 204_2015_1658_MOESM2_ESM.xlsx-Suppl_Table_2_-_Sheet_4-Unnamed_24
Caption: Supplementary material 2 (XLSX 6239 kb)
Genes (62): CHI3L1, NUPR1, LPL, SPOCK1, EIF5A2, VEGFC, TIPARP, GCH1, BDKRB2, CD24, DOCK2, HTATIP2, CEBPB, CLDN11, AGT, LMO2, GAL, RCAN2, SLC16A7, CD59, PTGS1, FADS3, STC2, GREM1, HTR2B, LY96, IGFBP3, CRHBP, LIF, DSG2, SLC7A5, ICAM1, COL15A1, ANG, TAP2, STC1, DCLK1, PECAM1, TAC1, NQO1, SAMHD1, TAP1, STMN2, CEBPG, L1CAM, CADM1, VEGFA, GDF5, SLC7A3, TGFBR3, SECTM1, SLC1A1, PCDH8, IFITM1, SP100, ADRB2, CYP1A1, TENM4, CBS, DDIT4, EREG, THBS2

Column: 204_2015_1658_MOESM2_ESM.xlsx-Suppl_Table_2_-_Sheet_4-Unnamed_25
Caption: Supplementary material 2 (XLSX 6239 kb)
Genes (64): PECAM1, CEACAM1, GAL, TFAP2C, SQSTM1, SPOCK1, ACP3, DCLK1, TGFBR3, ANG, IFITM1, GREM1, PTHLH, STC2, ANXA3, SLC7A11, EREG, LIF, EIF5A2, IGFBP3, NQO1, CXCL6, CDH13, ADAM12, SLC38A1, DDIT3, HTR2B, SQOR, NUPR1, GPR68, NPTX1, CLDN11, COL15A1, PCDH8, WFDC1, LPL, SECTM1, BDKRB2, CTH, CEBPG, GCH1, AQP3, CEBPB, VEGFA, FGF18, VDR, TNFSF15, HTATIP2, CBS, CYP1B1, SLC16A3, CPT1A, TAC1, FADS3, AGT, CYP1A1, CXCL8, DDIT4, L1CAM, CRHBP, IFIT2, SCG5, KLF4, THBS2
